Paper: PMC7938456
Gene lists read by software from the paper's tables and supplementary files (Rummagene). Names were converted to human gene symbols, whatever the organism studied; row order is not kept.

Column: bsr-41-bsr20202828.nxml--Catalytic_subunit
Caption: Seven human NAT enzymes have been identified to date (**Table 1**)  Overview of yeast and human NATsHumanNAA10NAA20NAA30NAA40NAA50NAA60NAA80
Genes (7): NAA30 NAA60 NAA10 NAA20 NAA80 NAA50 NAA40
